Paper: PMC10061294
Gene lists read by software from the paper's tables and supplementary files (Rummagene). Names were converted to human gene symbols, whatever the organism studied; row order is not kept.

Column: MOL2-17-548-s002.xlsx-BayesMallows_nmc_2e_06_cluster1-Supplementary_Table_1_Random_genes_used_for_clustering; MOL2-17-548-s001.xlsx-Sheet1-Unnamed_1; MOL2-17-548-s001.xlsx-Sheet1-Unnamed_2; MOL2-17-548-s001.xlsx-Sheet1-Unnamed_3; MOL2-17-548-s001.xlsx-Sheet1-Unnamed_4; and 26 more
Caption: performed the Bayes Mallows clustering on a random selection of 1247 genes (see Table **S1**)  Table S1. Random genes used for clustering  Click here for additional data file
Genes (1161): A1BG, ABCB9, ABTB3, ACADS, ACBD4, ACBD6, ACP1, ACTR3B, ADAM28, ADAMDEC1, ADAMTS2, ADIPOR2, ADM2, ADNP2, ADPRHL1, ADPRS, ADSS1, AFDN, AGAP1, AGAP2, AIFM3, AJAP1, AJUBA, AKR1C2, AKT1, ALDH1L1, ALG12, AMBRA1, ANAPC5, ANK1, ANKLE2, ANKMY1, ANKRD11, ANKRD17, ANKRD37, ANKRD39, ANKRD6, ANO1, ANO7, ANO9, ANP32E, ANPEP, AP1S3, AP3M2, AP3S2, APBA2, APC, APH1A, APOLD1, APRT, ARHGAP11B, ARHGEF3, ARID1A, ARID2, ARL10, ARL11, ARL2, ARL6IP4, ARNT, ARSA, ARVCF, ASB7, ASCC2, ASCC3, ASPSCR1, ATG2A, ATG4B, ATG7, ATM, ATP13A2, ATP5F1D, ATP5F1E, ATP6V0A2, ATRN, AUTS2, AXIN2, B2M, B3GALT5, B3GAT1, B3GNT4, B4GALNT3, B4GALNT4, B4GALT7, BAG5, BAMBI, BAP1, BATF2, BCL11A, BCL2L1, BCL7A, BEND5, BET1L, BICDL1, BICRAL, BID, BMP8A, BMP8B, BOK, BRAF, BRCA1, BRCA2, BRCC3, BRD1, BRD4, BRSK2, BRWD1, BTNL9, C11orf65, C12orf43, C19orf12, C1GALT1, C1orf54, C22orf39, CA14, CAB39L, CABLES1, CABLES2, CABP1, CACNA1A, CACNA2D4, CALM3, CAMK1D, CAMKK2, CANX, CAPN1, CAPN10, CAPZB, CASKIN1, CASP8, CBARP, CBFB, CBX8, CCDC66, CCDC77, CCDC85B, CCDC92, CCL11, CCL13, CCL2, CCL8, CCND1, CCND2, CCND3, CCNE1, CCSER1, CD160, CD274, CD33, CDADC1, CDAN1, CDC16, CDC42BPG, CDC42EP2, CDC42EP4, CDC45, CDCA5, CDH1, CDH13, CDH3, CDK10, CDK17, CDK2AP1, CDK4, CDK6, CDKAL1, CDKN1B, CDKN2A, CDKN2B, CDKN2C, CDR2, CEBPA, CFAP251, CFAP97, CFL1, CHD1, CHD3, CHD4, CHD6, CHFR, CHKB, CHL1, CHMP1A, CHMP2A, CHMP4B, CHODL, CHRFAM7A, CHSY3, CIART, CIB1, CIMAP1B, CIT, CLCF1, CLDN5, CLIC2, CLIC3, CLIC6, CLIP1, CLIP2, CLK4, CLPTM1L, CLTB, CLTCL1, CMAS, CMC4, CNIH4, CNNM3, CNOT6, CNPY3, CNST, CNTN4, CNTNAP3, COA6, COL23A1, COL4A5, COL8A2, COLEC12, COMT, COPS9, COQ5, COX18, COX4I2, COX6A1, CPEB2, CPM, CPNE7, CPT1B, CREBBP, CREBL2, CRELD2, CRKL, CROCC, CSNK2A1, CSTF2T, CTBP1, CTCF, CTDP1, CTNNB1, CTSD, CTSG, CTSW, CTSZ, CUL1, CUL3, CUL7, CYP21A2, CYP2E1, CYP3A5, CYP4F22, CYP4X1, CYSLTR2, D2HGDH, DBN1, DBNDD1, DCUN1D2, DDAH1, DDX41, DDX51, DDX55, DEAF1, DEF8, DENND6B, DENR, DGCR2, DGCR6, DGCR6L, DGCR8, DGKZ, DIABLO, DIAPH2, DIP2C, DKC1, DLG2, DLG5, DMD, DNAH1, DNAH10, DNAJB5, DNAJB6, DNHD1, DNM2, DNMT3A, DNMT3B, DOC2B, DOCK8, DOK3, DOK6, DPEP1, DPF2, DRC4, DRD4, DTYMK, DUSP22, DUSP28, DYNLL1, E2F1, E2F3, ECPAS, EEF2K, EFEMP2, EFNA5, EGFR, EHBP1L1, EHD1, EIF2B1, ELP4, EMB, ENOSF1, ENSA, ENTREP2, EP300, EPHA2, EPHA3, EPHA7, ERBB2, ERBB3, ERG, ERRFI1, ESR1, ESS2, ETFDH, ETNK2, ETS2, ETV6, EVI2A, EVI2B, EXOC2, EYA2, EYS, F12, F8, F8A1, FAF2, FAM107A, FAM110C, FAM124B, FAM177A1, FAM178B, FAM193B, FAM20C, FAM222B, FAM89B, FANCA, FARP2, FAT1, FAU, FBRS, FBRSL1, FBXO21, FBXO25, FBXW7, FBXW8, FEM1C, FGFR1, FGFR2, FGFR3, FGFR4, FHIT, FIBP, FLRT3, FLT3, FLT4, FNDC3A, FNIP2, FNTA, FOSL1, FOSL2, FOXA1, FOXD4, FOXP1, FOXQ1, FRMD5, FRMD8, FRS2, FUNDC2, G6PD, GAB3, GABRB2, GAS6, GATA3, GATA6, GATC, GCN1, GDPGP1, GEMIN4, GET1, GFOD1, GFPT2, GIGYF2, GLB1L2, GLDC, GLIS3, GLOD4, GMCL2, GMDS, GNA11, GNAQ, GNAS, GNB1L, GNB4, GNMT, GOLGA3, GOLPH3L, GOLT1A, GPC1, GPHN, GPHRA, GPHRB, GPR137B, GPR143, GPR19, GPR35, GPRIN1, GPS2, GRIN2D, GRK6, GSTP1, GTF2H2, GTF2H2C, GTF2H3, GTPBP2, HAX1, HDAC10, HDLBP, HELZ2, HERC2, HEXIM1, HEXIM2, HEYL, HGSNAT, HIC2, HIGD2A, HIP1R, HIRA, HK3, HMGN1, HNF1A, HNRNPA3, HNRNPAB, HNRNPH1, HRAS, HRH2, HSBP1L1, HSPB8, ID1, ID4, IDH1, IDH2, IDI1, IDI2, IER5L, IFITM1, IFITM2, IFITM3, IGF1R, IGF2, IGSF21, IGSF6, IKBKB, IKBKG, IMMP1L, IMMP2L, INF2, ING1, ING5, INSIG1, INSR, IQSEC3, IRAK1, IRF2, IRF2BP1, IRF4, IRS2, ITGAL, ITPR1, JAM3, KANK1, KAT2B, KAT5, KATNAL1, KCNIP4, KCNJ15, KCNK7, KCNMB2, KCNMB3, KCNMB4, KCTD1, KCTD14, KDM2B, KDM5A, KDM6A, KEAP1, KIAA1191, KIF13B, KIF1A, KIF26B, KIF3A, KIT, KLF5, KLHDC3, KLHDC7B, KLHL22, KLHL9, KMT2A, KMT2C, KMT5A, KNTC1, KRAS, KSR2, LAGE3, LARP4B, LCA5L, LCMT2, LETM1, LETM2, LIAT1, LMAN2, LMBR1, LMF2, LMNA, LONRF1, LPAR6, LRP2BP, LRRC37A3, LRRC43, LRRN2, LRRN3, LSAMP, LSP1, LTBP3, LTBP4, LTC4S, LTF, LTO1, LYRM2, LYZ, LZTR1, MAB21L4, MACF1, MACROD2, MAD2L1BP, MAGEL2, MAGI2, MAML1, MAP1LC3B2, MAP2K4, MAP3K1, MAP3K11, MAP3K7, MAPK1, MAPK11, MAPK12, MAPK8IP2, MAPK9, MAPKBP1, MARCHF1, MARCHF9, MBD3, MC1R, MCL1, MDK, MDM2, MDM4, MEA1, MECOM, MED13L, MED15, MESP1, MESP2, MET, METTL9, MEX3D, MFAP2, MFN1, MGAT1, MGAT4B, MGMT, MIDEAS, MIDN, MLC1, MLEC, MLH1, MLXIP, MNX1, MORN3, MOSMO, MOV10L1, MPHOSPH8, MPHOSPH9, MPP1, MRM3, MRNIP, MROH1, MRPL40, MRPL49, MRPS18A, MRPS21, MSI1, MSI2, MTAP, MTCP1, MTERF4, MTM1, MTMR3, MTOR, MTRFR, MUS81, MX1, MXD3, MYC, MYCL, MYCN, MYH3, MYO15A, MYO1B, MZF1, N4BP3, NAALADL1, NAALADL2, NAB1, NAIP, NAPSA, NBPF1, NCAPH2, NCKAP5, NCOR2, NDUFC2, NEDD9, NEFH, NEFL, NEGR1, NELFCD, NF1, NFASC, NFATC1, NFE2L2, NGRN, NHP2, NHSL2, NINJ2, NINL, NKD2, NKX3-1, NLGN2, NLRP6, NMU, NOC4L, NOM1, NOP16, NOTCH1, NOTCH2, NOTCH3, NPAS1, NPAS3, NPEPL1, NPIPB3, NPM1, NRAS, NRG1, NRXN2, NRXN3, NSD1, NSD3, NSMCE3, NXN, OASL, OBSCN, OCLN, OGFOD2, OLFM1, OPCML, OR51E1, ORAI1, OTOA, OVOL1, OXCT2, P2RX4, P2RX7, PABIR1, PABPC4, PAK1, PAN3, PANX2, PAOX, PAPLN, PARD3, PARD6G, PARP4, PARP8, PASK, PAX8, PAX9, PAXIP1, PAXX, PBRM1, PCNX3, PCP4, PDCD1, PDCD1LG2, PDE11A, PDE4D, PDE8B, PDGFA, PDGFRA, PDGFRL, PDIA5, PDLIM7, PDZK1, PEBP1, PEG10, PEX11A, PEX39, PEX6, PFN2, PGAM5, PGGHG, PGM5, PHF11, PHF6, PHKB, PHLDA1, PHLPP1, PHYKPL, PI4KA, PIEZO2, PIGV, PIK3C2B, PIK3CA, PIK3R1, PIM3, PITPNM2, PKD2, PKP3, PLAGL2, PLB1, PLCD3, PLCL1, PLEKHA6, PLEKHO1, PLGRKT, PLIN1, PLK1, PLPP2, PLXDC2, PLXNA3, PLXNB2, PMAIP1, PNMA1, POFUT1, POLA2, POLB, POLD4, POLE, POLH, POLR1C, POLR2L, POLR3E, POMK, POP5, POU2AF1, POU5F1B, PPARG, PPID, PPIE, PPIL2, PPM1E, PPP1R15B, PPP1R7, PPP2R1A, PPP2R2A, PPP2R3C, PPP2R5B, PPP2R5D, PRDM2, PRELID1, PRELID3B, PRKAB1, PRKAR1B, PRKG1, PRKN, PRODH, PRORP, PRPF3, PRPH2, PRPS2, PRR14, PRR7, PRRX1, PSMD13, PSMD9, PSMG1, PSPC1, PTEN, PTGDS, PTGES3, PTPN11, PTPRD, PTPRG, PTTG1IP, PXMP2, PXN, PYCARD, QKI, QSER1, RAB20, RAB24, RAB2B, RAB35, RAB39B, RAB40B, RABL2B, RAC1, RACK1, RANBP1, RAP1B, RAPGEF2, RARB, RASA3, RASGRF2, RASSF6, RB1, RBBP8, RBBP8NL, RBM10, RBM33, RBM5, RBM7, RBP1, RCBTB1, REL, RELA, RFC5, RFLNA, RFLNB, RFX3, RGS14, RHEB, RHOF, RIC8A, RILPL1, RILPL2, RIMBP3, RIMBP3C, RMND5B, RNASEH2C, RNF10, RNF115, RNF130, RNF144B, RNF32, RNF34, RNF44, RNFT2, RNH1, RNPEPL1, ROBO1, ROBO2, RPH3AL, RPL13, RPL5, RPL7L1, RPLP0, RPRD2, RPS5, RPSA2, RSF1, RSPH9, RSRC2, RTF1, RTL10, RTN4R, RUFY1, RUNX1, SAC3D1, SAMD4B, SAP30, SBF1, SBNO1, SCARF2, SCCPDH, SCO2, SCYL1, SDC3, SDF2L1, SDK1, SELENOO, SEMA3F, SEMA4B, SEMA4C, SERF1A, SETD1B, SETD2, SETDB1, SETDB2, SFI1, SFN, SFXN1, SGPP2, SH3BGR, SH3YL1, SHANK3, SIGIRR, SIMC1, SIPA1, SIRT3, SIRT4, SIVA1, SKAP1, SLBP, SLC12A2, SLC12A7, SLC24A3, SLC25A1, SLC25A4, SLC25A45, SLC27A5, SLC39A2, SLC66A2, SLC6A12, SLC7A4, SLC9D1, SMAD3, SMAD4, SMARCA4, SMN2, SMYD3, SNAP29, SNED1, SNRNP35, SNRPN, SNURF, SNX15, SNX25, SOX13, SOX17, SOX4, SPATA12, SPATA2L, SPATA33, SPG7, SPIRE2, SPON2, SPPL3, SPRING1, SPRN, SQSTM1, SRP19, SRXN1, ST7L, STC1, STK11, STK25, STK35, STRC, STX16, SUDS3, SUN1, SVIL, SYN1, SYNM, SYT8, SYVN1, TACC3, TAF4, TAF4B, TAFA5, TANC2, TANGO2, TAOK3, TASOR, TBC1D9B, TBCC, TBCD, TBL1X, TBX1, TBX3, TCF25, TCF3, TCF7, TCF7L2, TCTN2, TDRP, TENM4, TERT, TESC, TET2, TFB2M, TFDP1, TGFBR2, THAP4, THAP7, THOC3, THSD4, TIGAR, TIGD3, TIGD5, TIMM22, TJAP1, TJP1, TLCD3A, TM7SF2, TMED2, TMED9, TMEM120B, TMEM126B, TMEM129, TMEM132E, TMEM160, TMEM185A, TMEM187, TMEM233, TMEM255B, TMEM80, TMEM94, TMLHE, TMX3, TNFRSF9, TNNI2, TNRC18, TNRC6A, TNXB, TOM1L2, TOX, TP53, TRABD, TRAF3, TRIAP1, TRIM28, TRIM33, TRIM4, TRIM41, TRIM44, TRIM52, TRIM7, TRIT1, TRMT2A, TSC1, TSPAN17, TSPAN31, TSPAN4, TTC38, TTLL13, TUBA8, TUBB1, TUBB2A, TUBB2B, TUBB3, TUBB8, TUBD1, TUBGCP6, TUSC3, TWF1, TXNL4A, TXNRD2, TYMP, TYMS, U2AF1, UBE2L3, UBE2M, UBE3A, UBE3C, UBL4A, UBQLN4, UBR2, UFD1, UFSP2, UIMC1, UNC119B, UNC5A, UPF3A, UQCR11, UQCRC2, USP12, USP18, USP22, USP35, VAV2, VBP1, VDR, VEGFA, VGLL4, VHL, VOPP1, VPS33A, VPS37B, VPS45, VPS53, VPS9D1, VSIG10, WDR37, WDR93, WFS1, WNK1, WNT2B, WSB2, WT1, WWOX, XPO5, XPR1, XRCC2, YDJC, YEATS4, YES1, YIPF3, YPEL1, YWHAE, YWHAZ, ZBED4, ZBED8L, ZBTB42, ZBTB45, ZC3HC1, ZCCHC8, ZDHHC18, ZDHHC8, ZEB2, ZFHX3, ZFP2, ZFP62, ZFPL1, ZMAT3, ZMYM5, ZMYND11, ZNF10, ZNF132, ZNF140, ZNF217, ZNF26, ZNF268, ZNF276, ZNF286A, ZNF324, ZNF324B, ZNF346, ZNF354A, ZNF354B, ZNF354C, ZNF446, ZNF454, ZNF497, ZNF552, ZNF584, ZNF596, ZNF605, ZNF639, ZNF655, ZNF658, ZNF664, ZNF703, ZNF710, ZNF74, ZNF750, ZNF837, ZNF84, ZNF879, ZNG1A, ZNG1F, ZNRD2, ZNRF3, ZSCAN18, ZSCAN25, ZZEF1
